Source: Rummagene, which extracts columns of genes from supplementary tables. Genes are given as human symbols even where the study used another organism, and not in the table's order.

Genes (93): FRMD5, RGS7, NRG3, ERC2, CNTNAP2, RERE, FGF13, ROBO1, DCC, SGIP1, JAKMIP2, ANK3, CTNNA2, GABRB3, HERC1, NRXN3, CTNND2, TANC2, TMEM178B, SNAP91, CADM2, ADGRB3, PCDH9, RAB3C, MAPK10, ANK2, GPHN, CCSER1, NRXN1, NCAM1, UNC79, SCN3A, NEGR1, FGF12, NALF1, TNRC6A, DNM3, STXBP5L, TENM2, LRRTM4, RAPGEF6, OPCML, SYN3, CLASP2, DCLK1, LRRC7, GPR137C, KIF5C, CNTN1, PCLO, ERBB4, TRIO, ADGRL3, PTPRN2, MACROD2, AUTS2, AGAP1, DAB1, AKAP6, NMNAT2, CAMTA1, FRMD4A, MYT1L, MDGA2, NTM, KIRREL3, GRIA2, PTPRD, RUNDC3B, MAP2, CACNA1C, ANKS1B, PHF14, FGF14, NAV3, RIMS2, MYCBP2, RIMS1, CACNA1B, PPFIA2, KCNH7, SLC8A1, DLG2, MARCHF1, NOVA1, PAK3, SYT1, DLGAP1, RBFOX1, MAPT, DOCK3, SORBS2, XKR4
Column: 40478_2024_1857_MOESM1_ESM.xlsx-cluster0genes-Column1

Genes (92): LRRIQ1, CXXC5, FZD3, DRAXIN, SLC1A3, ID1, CD9, ACTG1, ADCY2, ELN, METRN, SMOC1, SERPINE2, GRID2, STXBP5L, SESN3, MARCKS, RFX4, ZFPM2, WLS, NFIA, CFAP54, TPPP3, ZIC1, RELN, H3-3B, CKB, DBI, SOX2, EFNB3, LMO3, FREM1, OLIG3, GPM6B, PSAP, BCAN, PPP1R1B, CANX, ID2, CTNNA2, YWHAE, FABP7, H3-3A, WNK2, CSRNP3, ID4, NFIB, PSAT1, MSX1, PRDM6, TRPS1, MGST1, MECOM, ZIC2, GNAI2, SOX9, SRP14, RHOBTB3, ATP1B1, LHFPL3, NCKAP5, CLU, MARCKSL1, CALM2, RDX, PTN, GMPR, AK1, ITM2B, TMEM163, CCND1, PLEKHA5, CTNND2, TUBA1A, CALR, NTRK2, HSBP1, CNTN1, ADGRG1, ATP1A2, S100B, TUBB2B, PFN2, ZNRF3, VIM, GFAP, RETREG1, WNT5B, CALM1, XPR1, PLSCR4, KCNH1
Column: 40478_2024_1857_MOESM1_ESM.xlsx-cluster10genes-gene_from_cluster

Genes (96): TMEM117, PRDM16, FGFR2, GULP1, STIM2, RPGR, KANK1, STK39, CFAP43, VAT1L, SLC13A4, DNAH6, GLIS3, TTR, PALMD, FANK1, HTR2C, CNKSR3, DCDC1, HMGN3, WDR49, MARK1, TPD52L1, NEK11, PCP4, DNAH7, LAMB1, LINGO2, COL4A5, DNAH11, NT5DC1, PLXDC2, HYDIN, GALNT10, ZBBX, PATJ, MITF, RBMS3, ABHD2, SNTB1, LRRC9, CXCL14, EFHC1, ATP2B2, SLC16A10, FYB2, COLEC12, SLC5A3, CFAP96, FHIP1A, CLIC6, RBM47, KCTD8, ADAMTS6, OTX2, HS6ST3, CFAP54, PHACTR2, SLC7A8, SULF1, FOLR1, ECEL1, CGNL1, SERINC5, ZFYVE16, CFAP69, PDLIM5, GRM8, AGBL4, LRP1B, IGFBP7, LMX1A, EPB41L4A, TRPM3, CFAP47, COBLL1, ARMC3, SPATA17, SLC7A6, CFAP70, CADPS2, PIP5K1B, TMEM232, GPM6A, LRRIQ1, MRPS6, NR3C2, ABCA4, SLC35F5, HDAC9, GCC2, PTPRJ, SLC4A5, CACNB2, PLCB4, CFAP157
Column: 40478_2024_1857_MOESM1_ESM.xlsx-cluster11genes-cluster11genes

Genes (89): ADGRL3, NELL2, THSD7B, ZFPM2, RIMS2, CELF2, MAP1B, KIF1B, MAPK10, FRMD4A, NAV2, MAPK8, CNTNAP2, NRCAM, THSD7A, NCAM1, ADAM22, FNBP1L, NFIB, DOCK3, DST, LSAMP, NALF1, XKR4, AFF3, SEZ6L, RERE, NKAIN3, GRIA2, CHD7, ELAVL2, MYT1L, PTPRN2, PTPRD, AUTS2, CTNNA2, SETBP1, GABRB3, ZNF804A, RIMS1, DCC, USP9Y, RELN, CCSER2, HS3ST5, MAML3, SRRM4, FGF13, MARCHF1, CNTNAP5, ROBO2, MSI2, ANK3, AGAP1, UNC5C, GREB1L, ANKS1B, STXBP5L, CACNA2D1, DACH1, TCF4, SEMA6D, SYT1, ZNF536, TCF12, ERC2, NFIA, STMN2, MAP2, MSRA, ERBB4, APBA2, EBF1, PLPPR1, PPFIA2, AKAP6, PHF14, GPM6A, MEIS1, CTNND2, GRIK2, KALRN, PPM1E, MYO16, NRG3, DOCK4, SEMA6A, KIF5C, NRXN1
Column: 40478_2024_1857_MOESM1_ESM.xlsx-cluster12genes-Column1

Genes (100): PKIA, H3-3A, TUBB2B, JPT1, RTN4, PODXL2, GAP43, TUBB, KLC1, DYNLRB1, DCX, MAPT, RTN1, DPYSL2, TTC9B, ELAVL3, KIAA0408, CDC42, TMEM35A, ATL1, UCHL1, GNG4, PPP1R14B, GNG2, PTMA, SUMO2, MAP1B, HSP90AA1, SOX4, DPYSL3, SYT11, GDAP1L1, GABRB3, NSG1, INA, ENO2, NREP, SOX11, YWHAB, TERF2IP, YWHAQ, SEC11C, CDKN2D, DDAH2, YWHAH, ZNF428, APLP1, CALM1, NSG2, MARCKSL1, ATP6V0B, NGRN, CFL1, TAGLN3, PCSK1N, TMSB15A, RTN3, OLFM1, ARL4C, STMN1, STMN2, STMN4, ELAVL2, YWHAG, TUBB3, MLLT11, GNG3, CCNI, YBX1, HSPA8, BASP1, MARCKS, TBCB, MAP6, ATCAY, RAB3A, SCG3, PEBP1, FEZ1, TMSB10, SNRPN, PAFAH1B3, COXFA4, SEPTIN3, GABARAPL2, CXADR, CD24, BEX1, NICOL1, TUBB2A, TUBA1A, CALM3, DTD1, CAMK2N1, PTMS, CRMP1, VAMP2, CALM2, IGFBPL1, ELAVL4
Column: 40478_2024_1857_MOESM1_ESM.xlsx-cluster13genes-Column1

Genes (100): EPB41L2, MYH9, ACTB, ZEB2, CALR, IGF2, ITGA1, LAPTM4A, A2M, NOTCH3, TXNIP, C12orf57, ADAMTS12, CLIC1, COL5A2, RRAS, TPT1, CCDC102B, EPS8, ITGB1, COL6A2, MGP, COL1A2, UACA, PTMA, DLC1, IFITM2, RHOC, SPARC, IGFBP7, COL4A1, CDC42EP5, PRKG1, CLEC11A, LHFPL6, AP2S1, PLAC9, GUCY1A1, PDGFRB, SERF2, CD81, ZFP36L1, EDNRA, IFI16, COL3A1, ACTA2, COL1A1, PARVA, PPIB, EBF1, EMP3, VIM, ARHGAP42, TPM2, S100A11, PFN1, APOE, RBPMS, PRRX1, EVA1B, LAMA4, IFITM3, SLC25A6, PCDH18, JUNB, CALD1, NR2F2, BGN, TSHZ2, CD63, POSTN, MYO1B, SEMA5A, MAGED2, HSP90B1, LGALS1, TIMP1, THY1, EEF1D, COL4A2, LOXL2, TFPI, COL6A3, DDR2, NID2, EEF1B2, COL6A1, ACTG1, LAMB1, GSN, MYL12A, SERPINH1, PALM2AKAP2, TUBA1B, C11orf96, SEPTIN7, EGR1, TPM4, TGFB1I1, TMSB10
Column: 40478_2024_1857_MOESM1_ESM.xlsx-cluster14genes-Column1

Genes (96): TENM2, CNTN1, DLG2, PDE4D, XKR4, ANK2, DCLK1, CTNNA2, CSRNP3, ERC2, MAP2, FAT3, NCAM1, DNM3, NLGN1, NRXN1, CACNA2D3, TAFA1, SYT1, MGAT4C, RUNDC3B, ADGRB3, MACROD2, NBEA, GRIA4, AUTS2, SCN9A, NCAM2, PCLO, NTNG1, NRG3, UNC79, RUNX1T1, CACNA1C, CSMD3, SYN3, RALYL, RBFOX1, ZFHX3, SGIP1, TOX, LRRC7, DOCK3, SOBP, AKAP6, DPYD, RNF220, SLC8A1, RIMS2, KCNQ3, CNTNAP2, FGF14, ANK3, FGF12, KIRREL3, GALNTL6, CA10, JAKMIP2, NALF1, MYT1L, CCSER1, GRIN2B, KCNH7, TCF7L2, RIMS1, PPFIA2, PTPRN2, LSAMP, TMEM178B, NKAIN2, NAV3, GRIA2, GRIK2, PTPRD, FRMD5, IQCJ-SCHIP1, SCN3A, PAM, MARCHF1, FOXP2, RASGEF1B, CELF2, ROBO1, PTPRO, KCND2, DSCAM, NEGR1, PDE4B, MAST4, GABRB3, CADM2, KALRN, TNIK, ADGRL3, CACNA2D1, FRMD4A
Column: 40478_2024_1857_MOESM1_ESM.xlsx-cluster15genes-Column1

Genes (100): FAM181B, TUBA1A, DBI, BEX3, MARCKS, IFI27L2, ARL6IP5, PTN, C1orf122, ATP6V1F, WLS, ATP6AP2, CNN3, NTRK2, DDR1, LAMTOR5, TMEM47, ALDH9A1, C18orf32, CALR, ZFP36L1, PFN2, PCSK1N, SCOC, DKK3, FABP7, LAMP2, TUBB2A, SDCBP, VIM, GPM6B, CANX, CIB1, TSPAN3, ATRAID, SARAF, CD99, EMC2, METRN, YWHAE, SAT1, HSPE1, PEBP1, ADAMTS3, SOD1, SRI, ARLN, PSAP, SELENOK, NR2F1, NDUFC2, RCN2, CETN2, CDO1, NES, B4GAT1, TTYH1, FJX1, BSCL2, FEZ1, MGST1, RFX4, CALM1, ITM2B, EDNRB, ZIC1, CST3, PEA15, CLU, HSBP1, SOX2, NICOL1, SRP14, ATP6V1G1, FZD3, UBL5, MRFAP1, PRXL2A, ID4, TSPAN6, PRDX1, ATP1B2, CALM2, PLTP, SPARCL1, MPC1, TMED10, HES4, PON2, IGFBP2, SOX9, PHPT1, GABARAPL2, TMSB4X, TMBIM6, GCSH, TUBB2B, GLIS3, SRP9, PLAAT3
Column: 40478_2024_1857_MOESM1_ESM.xlsx-cluster16genes-Column1

Genes (98): UBL5, EIF1, CCNI, PTMS, SELENOK, NPM1, TPI1, HINT1, COX6A1, NUCKS1, TKT, FTL, PPIA, ANAPC11, ACTB, PEBP1, PEA15, CNBP, MRFAP1, UBB, DBI, ATP5MC2, TMSB4X, SRP9, TUBB, CALM3, SRP14, SNX3, PARK7, TUBA1A, LDHB, BEX3, DYNLL1, SUMO2, RAN, ELOB, HSP90AA1, ERH, YWHAE, COX7C, UBC, COX8A, GSTP1, CFL1, H2AZ1, NACA, EEF1G, GPX4, BTF3, TUBB2B, OAZ1, SKP1, PHPT1, EEF1D, HMGB1, SLC25A3, ATP5PF, H3-3A, MIF, ATP5MG, RHEB, CLU, FABP7, VDAC2, FAU, TPT1, SOD1, SERF2, PRDX2, RACK1, LAMTOR5, GAPDH, TMSB10, GABARAP, MARCKS, YBX1, GNG5, SLC25A5, ATP5F1E, MYL6, ACTG1, CKB, COXFA4, CALM2, FTH1, TTYH1, UBA52, TUBA1B, MARCKSL1, HSBP1, VIM, PTGES3, COX4I1, EEF2, BANF1, HSP90AB1, HSPA8, EEF1A1
Column: 40478_2024_1857_MOESM1_ESM.xlsx-cluster17genes-Column1

Genes (100): STMN4, FTH1, TUBB2A, UCHL1, ZNF428, CALM1, OAZ1, H3-3B, ELOB, JPT1, CALM2, GABARAP, YBX1, ATP5F1E, BASP1, HSPA8, EEF1A1, EEF2, CFL1, DCX, TMSB15A, TUBB2B, TMSB4X, GAP43, SOX4, COX7C, NGRN, COX6A1, UBA52, MLLT11, PCSK1N, RTN1, COXFA4, YWHAQ, BEX1, GABARAPL2, VAMP2, NICOL1, SUMO2, TUBA1B, TMSB10, BEX3, GAPDH, HMGB1, PPDPF, TUBA1A, LDHB, ACTG1, HSP90AB1, HINT1, MAP1B, COX7A2, MYL6, SRP14, CDKN2D, UQCR10, SET, COX4I1, DYNLRB1, CCNI, TERF2IP, CALM3, PAFAH1B3, CRMP1, STMN1, ATP5MC3, PPIA, PTMS, ACTB, NACA, DYNLL1, NDUFS5, HSP90AA1, SRP9, CD24, H2AZ1, CDC42, TXN, PEBP1, STMN2, SOX11, SKP1, PPA1, PTMA, FAU, CAMK2N1, H3-3A, ATP5PF, UBC, MARCKSL1, EIF4A2, TUBB, PPP1R14B, MARCKS, EEF1G, TUBB3, PRDX2, YWHAE, HSBP1, MIF
Column: 40478_2024_1857_MOESM1_ESM.xlsx-cluster18genes-Column1

Genes (95): COL11A1, ELN, COL9A3, MFAP2, ACAN, ASPN, FBLN1, CD81, RUNX2, LMNA, BGN, EMP3, PPIB, PID1, GMDS, EIF1, RRBP1, PDZD2, FGFR1, EEF1D, MMP2, JUND, CD63, EEF1A1, BNC2, MGP, BMP5, GLT8D2, FN1, SSR2, TPT1, CIRBP, COL1A2, OGN, EFNA5, BICC1, TPM2, COL12A1, COL1A1, EVA1B, COL3A1, PLAGL1, LUM, CDH11, FAM114A1, FAU, TTR, COL14A1, PLD3, LGALS1, SSR3, S100A11, CALD1, SFRP2, TIMP3, SPARC, FCGRT, FGFR2, SERPINF1, ANXA2, SMOC2, S100A10, BOC, KIAA1217, DDR2, COLEC12, TNS3, LAPTM4A, PRSS23, VIM, SERPINH1, KLF2, P4HB, COL5A2, PCOLCE, MFAP4, FOS, TIMP1, COL8A2, FLRT2, SOX6, CILP2, FHL2, IL11RA, LTBP1, PRRX1, NPM1, ANXA5, TSPO, EPB41L2, CDC42EP5, WWTR1, OSTC, PRICKLE1, SELENOM
Column: 40478_2024_1857_MOESM1_ESM.xlsx-cluster19genes-Column1

Genes (92): TRPM7, CCNL1, YME1L1, TNRC6A, HMGCS1, TAF1D, RAB3GAP2, FKBP10, MAFG, GFPT1, DDX46, SUCO, TNKS, CCNH, BIRC6, FHIP1A, RARS1, USP34, IRS2, SETD5, SQSTM1, HERC4, PRPF8, UFM1, PTRH2, TUT4, NUFIP2, WRN, DDX18, PKN2, KLHL28, ANKHD1, HSPH1, HSPA9, ZCCHC7, SND1, COG5, QKI, KDM6A, WSB1, CDK13, N4BP2L2, SRP54, GOLGB1, MORF4L2, PPP6R3, AFF4, RANBP2, IFRD1, EIF2AK3, BTAF1, USP15, IARS1, USP9X, VPS53, CBLB, PHC3, ABHD3, CHD1, LCORL, ORC4, WAC, OSBP, FNIP1, PIKFYVE, DYRK1A, COPB2, CAPN7, PIBF1, DNAJC25, COPA, RABGEF1, BEX2, PIK3C2A, SLC5A3, CHD2, RBM39, TM9SF2, PDXDC1, MARCHF1, PSME4, RNMT, LUC7L3, PAXBP1, USP36, PJA2, SPAG9, NUP58, KMT2E, SAFB2, SEC31A, GOLGA4
Column: 40478_2024_1857_MOESM1_ESM.xlsx-cluster1genes-cluster1genes

Genes (95): MYBPH, TMEM182, HIPK3, CHRNG, ASB5, ZNF106, MEF2C, ERBB3, CACNA2D1, PALLD, DES, NEB, ANKS1A, MYOT, BIN1, SNTB1, MYBPC1, EMC10, TNNI2, CAP2, NCOA1, ACTC1, EIF4E2, LDB3, KLF5, CHRNA1, TTN, EYA4, MYL4, TNNC1, KATNBL1, ACTN2, SOX6, TNNI1, PALM2AKAP2, CASQ2, CAV3, RBM24, TEAD4, SELENOW, COBL, MYL1, MYOM1, TNNT3, MYH8, ACTA1, NPNT, RYR1, MACF1, MYOG, STAC3, SMPX, TPM1, PDLIM3, JPH1, LMOD3, MYH3, MUSK, TPM2, LMO7, CKM, ENO3, TUBB6, SVIL, LHFPL6, TRDN, SMYD1, TRIM55, KLHL41, MYOZ2, INPP4B, MYL11, MCU, AFAP1L1, CDH15, ARPP21, PDLIM5, SGCD, UNC45B, TNNC2, NES, NEXN, TNNT2, SRL, AGL, LRRFIP1, HSPB3, MYPN, SGCG, FILIP1, CCDC141, DMD, LAMA2, MYO18B, FOXO1
Column: 40478_2024_1857_MOESM1_ESM.xlsx-cluster20genestop-gene_from_cluster

Genes (97): FAM114A1, S100A10, OSTC, COL5A2, EIF4EBP1, RRBP1, LMAN1, FTH1, PITX2, LUM, COL5A1, DSG2, TGFBI, RACK1, SLIT3, DHRS3, KRT8, P4HB, IL6ST, LGALS3BP, POSTN, ANXA2, KRT18, RABAC1, BST2, ACTG1, TMEM98, SSR2, FOSB, IGFBP3, OST4, EFEMP2, FAU, TPT1, COL14A1, MGP, PFDN5, ARHGAP6, FTL, PRICKLE1, COL6A2, CKAP4, SERPINH1, CEBPB, S100A11, NUPR1, AEBP1, DLK1, IGF2, B2M, AHNAK, TXNIP, MMP2, RAB13, SELENOM, MME, KDELR2, IGFBP5, EEF1D, SLC25A6, FOS, PLS3, PPIB, GATA6, COL1A1, EEF1A1, TIMP1, IFITM3, COL15A1, CRISPLD2, IGFBP4, PITX1, BNC2, KRT19, LAPTM4A, MFAP4, FCGRT, HLA-A, KDELR1, HLA-C, JUN, FXYD5, EEF1B2, GPX8, COL3A1, LY6E, EEF2, NPM1, LMNA, HDLBP, COL6A1, EMP3, SPARC, DCN, COL1A2, CCDC80, QPRT
Column: 40478_2024_1857_MOESM1_ESM.xlsx-cluster21genes-Column1

Genes (97): SLC4A10, CALM1, CAMK2N1, SEZ6L2, NFIB, GAP43, PEBP1, NEUROD2, CNTNAP2, PFDN2, ABRACL, CEP15, GRIA3, BEX2, ZBTB18, TUBB3, LRRC7, EEF1A2, SEPTIN3, NEUROD6, VAMP2, OLFM1, HECW1, MAP1B, ELAVL4, H1-10, KCNQ3, MLLT11, COX7A2, JPT1, TUBB2A, PPA1, YWHAB, TUBB, CCDC112, TUBB2B, YBX1, BCL11B, TCEAL7, ZNF428, STMN2, GDAP1L1, PCSK1N, IGFBPL1, UCHL1, TMSB4X, SLC1A2, NSG1, HMGA1, SEC11C, BEX1, FABP7, CAP2, ELAVL3, H3-3A, FEZ1, THRA, CCNI, RAB3A, DLGAP1, TMEM35A, PTMS, CSRP2, TAGLN3, FOXG1, TTC9B, FXYD6, TCEAL4, CRMP1, RPAIN, BCL11A, STMN4, EFNB2, SCG3, GRIA1, SOX4, SOX5, YWHAH, CFL1, STMN1, CNR1, BEX3, TMSB15A, FDFT1, TUBA1A, MARCKSL1, SOX11, SSTR2, HSP90AA1, BASP1, CCSAP, PPP1R14B, NDUFB11, PAFAH1B3, DCX, CDKL5, TMSB10
Column: 40478_2024_1857_MOESM1_ESM.xlsx-cluster22genes-Column1

Genes (95): PTPRZ1, PLP1, FXYD1, NID1, ABCA1, PTEN, SLITRK6, NFATC2, FIGN, MEF2C, STARD13, CTNNA1, PMP22, S100A10, DOCK10, IL1RAPL1, LRRTM4, EEF1A1, ITGA1, COL5A2, MARCKS, OLFML2A, NR4A2, BCHE, PPFIBP1, RBMS3, CERT1, S100B, LGI4, MAP3K1, GRIK2, DMD, DST, DHRS3, LAMA4, ABHD2, POLR2F, TENM3, SH3D19, ADGRB3, GFRA1, DGKB, SPTBN1, ZEB2, ATP5MC2, SNTB1, ERBB3, SORCS1, TFAP2A, CD59, IL1RAPL2, ADGRG6, ITM2C, KHDRBS3, AP1S2, ST3GAL6, RFTN2, AHR, TGFBR2, TIMP3, FRMD5, CDH19, DOCK5, NAALADL2, MPZ, SASH1, INSC, UTRN, SOX10, VIM, GULP1, CD9, PTPRJ, COL18A1, NRXN1, MMP17, COL4A1, MOXD1, ZFP36L1, MDGA2, SLC35F1, SOX5, SOX6, LSAMP, GAS7, PRKCA, FOXD3, ITM2B, FTL, CADM1, INPP4B, SEMA3C, EDNRB, COL4A2, H3-3B
Column: 40478_2024_1857_MOESM1_ESM.xlsx-cluster23genestop-gene_from_cluster

Genes (93): TFAP2B, RIMBP2, RORA, FOXO3, SYN3, DST, HAND2, NALF1, EML5, PAG1, MAP7, KLHL13, ATP8A1, MAML3, CADM1, TMEM178B, AKAP6, EYA1, GLCCI1, UNC5C, RBFOX1, CNTN1, TSHZ2, NRP1, GAB2, PCBP3, SBF2, ICA1, TMOD1, TANC2, DOCK4, STAC, STMN2, FGF13, ALK, LINGO2, SYT1, SORBS2, ARHGAP26, NCOA7, SLC44A5, SYTL4, SRRM4, ZFHX3, SLIT3, NCAM1, ANK2, CLASP2, TOX, CHGB, CACNA2D3, EYA4, PTCHD1, RBMS3, SCN9A, MEIS1, DGKB, RGS5, GATA3, KIF5C, FGF14, CHGA, EBF1, NRG1, CPNE8, IL7, SYNPO2, MYT1L, RIMS2, RAB3C, RAPGEF6, BMPR1B, FMN1, ELAVL4, DLGAP2, SPOCK1, EPB41L3, DLC1, CDK6, KCNQ5, ENOX1, RBMS1, ARHGEF28, CTNNA2, PRPH, PHOX2A, CREB5, PHOX2B, CHRNA7, GAP43, DPYD, ZNF704, SLC8A1
Column: 40478_2024_1857_MOESM1_ESM.xlsx-cluster24genestop-gene_from_cluster

Genes (92): ANO4, SERPINF1, SEMA3C, TTR, CACNA2D4, EYA4, MCTP1, RELN, SCARB2, PRDX1, COL11A1, MYO16, GSG1L, OTX2, ZIC2, HMGB1, APOE, H3-3B, RALYL, APP, SEMA3A, ZFHX4, CTNND2, NLGN1, BSG, MIF, OLFM3, GNB3, TPD52L1, CADM2, DAB1, DPYD, RORB, SCD5, ESD, EYS, ITM2B, EPHA7, LHX9, ID3, P3H2, CNTNAP5, ANO2, MSI2, ADGRV1, IGFBP7, AMER2, CNTNAP2, CD44, IMPG2, NTF3, PPP1R9A, PKM, SYNE2, NCKAP5, TOM1L1, CLSTN2, NECAB1, LPGAT1, RBP1, PAX6, CADM1, CXCR4, PARM1, ATP2B1, PAX3, ID1, BMP7, RNF220, KCNIP4, MDGA2, GRIK1, NRN1, PTGDS, RORA, SDK2, CDH18, ZNF804A, DCT, PRDX2, BTBD8, MID1, DCC, PTMS, LDHB, RSPO3, CARMIL1, OCIAD2, PRR16, FAM13A, DENND1B, NME3
Column: 40478_2024_1857_MOESM1_ESM.xlsx-cluster25genes-Column1

Genes (100): KANK3, TNFSF10, UACA, HLA-E, DGKH, SPTBN1, ARHGAP18, KDR, COL4A1, ADGRF5, TM4SF18, MYL12A, TMSB4X, ACKR3, B2M, HSPG2, ESAM, GNAI2, SH3BP5, MSR1, ROBO4, RGCC, CD93, PCDH12, JUP, FILIP1, MCAM, HLA-B, ARPC1B, GPRIN3, RASIP1, MYO10, PLEKHG1, NOTCH4, PTPRM, CALM1, ITGA5, PLXND1, ERG, VASH1, TIE1, INSR, LAMA4, ACTB, PECAM1, COL4A2, PALM2AKAP2, DOCK4, RAPGEF5, SMAD1, ARHGAP29, ADAM19, CAV1, EGFL7, NOX4, FKBP1A, HLA-C, TCF4, CAVIN1, CDK17, CLDN5, DYSF, PTPRB, GNG11, MAST4, MYH9, LAMC1, FLI1, CDH5, DOCK6, CHST1, DOCK9, ETS1, NRP1, OSBPL10, EMCN, PGF, TMSB10, FLT1, RASGRP3, ITGB1, ADGRL4, CREM, ECSCR, EMP1, RNF19A, DIPK2B, UNC5B, MECOM, PRND, AFAP1L1, SOX18, HLA-A, CSGALNACT1, IGFBP3, RHOC, S100A11, MYO1B, EFCAB14, CD34
Column: 40478_2024_1857_MOESM1_ESM.xlsx-cluster26genestop-gene_from_cluster

Genes (88): KIZ, GRM5, DSCAM, DLGAP1, ZFHX3, RERE, ZNF385D, NKAIN3, GRID2, SYT1, ADGRL3, NRXN3, OPCML, PCLO, PPFIA2, CADPS, CTNNA2, DOCK3, SGIP1, GRIK2, DCC, AKAP6, IL1RAPL1, CACNA2D3, ZMAT4, SLC8A1, MEIS2, NPAS3, ANK3, SLC35F3, GPHN, LRRC4C, FAT3, MAP2, PLCB1, GRIA4, MYT1L, CARMIL1, NOS1AP, CDH8, GRIA2, SORBS2, KCND2, CADM2, FOXP2, PDE4B, LRRC7, ADARB2, NRG3, CELF2, ADGRB3, TOX, NRXN1, RELN, CCSER1, KCNIP4, NTM, GAD1, KCNMB2, CHRM2, AUTS2, PRSS12, SDK1, DLG2, AFF3, NYAP2, PBX3, PTCHD4, GRIK1, PTPRD, FRMD4A, PLCL1, FRAS1, LSAMP, SAMD5, MDGA2, FIGN, NALF1, PCDH9, CDH10, MAPK10, LINGO2, ZFPM2, SV2C, ZFHX4, RAB3C, RIMS1, FRMD5
Column: 40478_2024_1857_MOESM1_ESM.xlsx-cluster27genes-Column1

Genes (95): EDNRA, EIF3F, COL1A2, LUM, COL6A1, EVA1B, EEF1B2, IFITM3, TXNIP, FTL, RABAC1, PFDN5, MFAP4, SELENOM, PCOLCE, CDC42EP5, PDGFRA, EEF1D, LY6E, UBA52, TPT1, IGFBP5, BICC1, MEST, ZFP36L1, MDK, NOP53, DCN, DLK1, COL5A1, COL6A3, IGF2, LRRC17, ITM2C, SSR4, OGN, NPM1, EIF1, GABARAP, SPARC, COL5A2, C12orf57, SERF2, ACTG1, JUNB, KDELR2, EEF1G, MGP, S100A11, COL6A2, RRBP1, SSR2, RAB13, PPIB, PTMA, EMP3, BTF3, SSR3, NACA, SLC25A6, CD99, SERPINH1, OSTC, GPX8, LGALS1, DLC1, LAPTM4A, COL1A1, TIMP1, KDELR1, EEF2, FOS, FBLN1, NUPR1, HNRNPA1, COL14A1, SERPINF1, COL3A1, VCAN, FSTL1, VIM, FTH1, FAM114A1, FCGRT, IGFBP4, CTSC, EEF1A1, EMILIN1, RACK1, NME2, HSP90AB1, POSTN, CD63, CD81, FAU
Column: 40478_2024_1857_MOESM1_ESM.xlsx-cluster2genes-Column1

Genes (85): RELN, RORB, ADAMTS18, SIX6, CRACD, ELP4, MSI2, FGD4, TENM3, MAB21L1, CACNA2D1, MAN1A1, CDH20, ZNF385D, ZNF608, BAZ2B, POTEF, PLCH1, THRB, GPM6A, SSBP2, LRP1B, LMAN1, SIX3, GREB1L, CNTN4, TMTC2, PCDH7, COL2A1, CRB1, CRABP1, SMAD2, RAX, MAGI3, LGR4, NR1D2, EPHA5, FIGN, LCA5, SPP1, MARCHF3, RASGEF1B, CDH7, RAB31, CADM2, LHX2, HOMER2, MAGI1, SMOC1, ELL2, TOX, ADARB1, RALYL, KLHL14, PHYHIPL, RTN4, DCBLD2, MEIS1, PTPRK, LRP2, EML1, PTPRZ1, CLVS1, BMPR1B, TFDP2, SORCS1, DACH1, FHIP1A, COL25A1, PAX6, PLEKHA1, KIAA1217, ADGRL2, CHD7, SYNPR, EPHA3, DAPL1, CKB, SYT1, FRMD4B, PCDH11X, NRCAM, TRPM3, SHROOM3, CNTN3
Column: 40478_2024_1857_MOESM1_ESM.xlsx-cluster3genes-Column1

Genes (80): GPM6A, CTNNA2, ZNF638, NTRK2, SPAG9, PARD3B, SHROOM3, NPAS3, BMP2K, CDC42BPA, PTN, ZFPM2, DTNA, MEIS1, TNIK, QKI, EDNRB, NAV2, WSB1, FZD3, PPP2R2B, SDK1, KAZN, ZBTB20, SIPA1L1, SOX6, DACH1, RFX3, NRG3, ADGRV1, ST8SIA1, LIMCH1, SRGAP3, AFF3, DCLK2, PTPRZ1, MAPK10, NFIB, ANKFN1, MAML2, DOCK3, SPATA6, CDH20, INTU, MSI2, ADCY2, SLC1A3, PAX3, ERBB4, WNK2, NOVA1, BCL2, NKAIN3, DST, AKAP6, PHYHIPL, PDE3A, FAT3, CSRNP3, BRINP3, CACHD1, MAP2, LIFR, GRID2, ADGRB3, NCKAP5, KIF1B, NFIA, BOC, GREB1L, GPM6B, SOX5, ADAMTS3, PLEKHA5, KCNH8, CTNND2, RFX4, ITGB8, TRPS1, GLIS3
Column: 40478_2024_1857_MOESM1_ESM.xlsx-cluster4genes-Column1

Genes (86): IQGAP2, TCF4, PTPRZ1, ROBO2, FUT9, COL4A6, ADGRB3, CKB, SOX5, PRKD1, MAP2, KCNQ3, SHROOM3, ESR2, QKI, ST6GALNAC5, BCL2L14, FUT8, SLC1A3, GLI3, NRXN3, CCND2, MEGF10, STXBP6, COL4A5, NFIA, SYNE2, PDGFD, FOXG1, KMT2C, GPC6, MOB3B, FBXL7, REV3L, INTU, ADGRV1, TSPAN5, MAP1B, SOX6, LTBP1, GLCCI1, CRB1, DOK5, PTCHD4, CDON, HDAC9, COL11A1, CDH4, HMGA2, PDE4B, EFNB2, TENM4, RNF130, NCKAP5, IL1RAPL1, DACH1, IGF2BP3, MID1, PLCB1, MPPED2, NPAS3, GPC4, BAZ2B, POU3F3, BICD1, NKAIN3, PHLPP1, FHOD3, PARD3B, FOXP1, ZFHX4, NFIB, CREB5, SPATA13, MEIS2, NLGN1, PAK3, LHX2, NLGN4X, DLGAP1, HS6ST2, NEDD4L, LRRC3B, ARHGAP21, SFRP1, ADAMTS6
Column: 40478_2024_1857_MOESM1_ESM.xlsx-cluster5genes-Column1

Genes (94): STAG1, TMEM263, ITGA8, PDZRN3, SVIL, PDE3A, PRICKLE1, JUN, DDR2, FBN1, TSHZ2, PLAGL1, COL6A1, SPARC, GOLGA4, SERPINH1, TGFBR3, LMNA, ARHGAP28, COL14A1, VPS13B, SLC38A2, PARD3, COL5A1, WSB1, COL5A2, FN1, LAMA4, SEC24D, COL1A1, SEC31A, FKBP10, LUM, PDGFRA, FBN2, EDNRA, MORF4L2, ROR2, ARHGAP24, LAMB1, RBMS1, POSTN, PIEZO2, FLRT2, COL16A1, ADAMTS12, FBLN1, FUS, SERPINE1, SCMH1, BICC1, DCN, RRBP1, IL1RAPL1, EML4, CBLB, SULF1, FAM110B, COL6A3, COL3A1, ARHGAP6, COL1A2, LDB2, SAT1, COL12A1, RBMS3, CDH11, SLIT2, AHNAK, NFKBIZ, DLK1, ROR1, DLC1, SLC2A3, COL6A2, FNDC3B, FBXL7, CALD1, PRRX1, MRC2, JUNB, EMILIN1, PRKG1, FOS, SLIT3, STK3, BNC2, TEX14, CCNL1, NRP1, HPSE2, VCAN, LRP1, FOSB
Column: 40478_2024_1857_MOESM1_ESM.xlsx-cluster6genes-Column1

Genes (94): ARHGAP21, GRIA2, BCL11A, TMEM178B, NBEA, LRRTM4, DMD, TRIO, SH3GL2, PDE1A, CACNA1E, CERS6, FGF13, TMEM108, LRRC7, HECW1, KAZN, CNTNAP2, CDKL5, CELF2, KCNQ3, KCNH7, ADGRB3, PCLO, GPHN, SLC44A5, DCC, AUTS2, PTPRD, CAMK4, GALNT13, SYT1, MARCHF1, PHACTR1, SLIT1, CLASP2, PAK5, CASK, MED13L, NFIA, GRIA1, AFF3, PHF14, AKT3, NRXN1, CTNNA2, DCLK1, OPCML, PPP2R2B, GPM6A, NRG3, DOCK3, CDHR3, NEDD4L, CACNA1B, FRMD4B, SOX5, PPP3CA, DLGAP1, DAB1, MACROD2, NAV3, BACH2, CADM1, PPFIA2, ZFPM2, KIF5C, DLG2, EXOC6B, UNC79, SLC4A10, THSD7A, NLGN1, ANK3, MAP2, GAREM1, SSBP2, CNKSR2, MYT1L, TANC2, AFDN, KALRN, GRIA3, PTPRN2, PAK3, CCSER1, PTPRZ1, NELL2, PLPPR1, ANKS1B, EPHA5, CTNND2, ANK2, NFIB
Column: 40478_2024_1857_MOESM1_ESM.xlsx-cluster7genes-Column1

Genes (93): TNNT1, LAMA2, SEMA3A, KLHL41, ANXA6, NOTCH3, LIN7A, CHODL, EBF3, HSP90AB1, PTMA, EIF3E, CDH15, BTF3, EIF3L, TPM2, FGFR4, NEB, ATP5MC2, NOP53, YBX3, CDK6, IGF2, PARD3, PAX7, BNC2, PLD1, NACA, STK26, UBA52, KANK4, CLCN5, ACVR2A, KREMEN1, PDLIM3, LGALS1, SERBP1, MEST, RBMS3, EEF1G, SGCD, RACK1, PDE4D, AHNAK, EEF1D, NCOA1, MEGF10, GPC3, NFIB, SLC25A6, ARHGAP24, FAU, TMEM131L, EYA4, PITX2, FN1, LTBP1, ARHGAP28, IGFBP5, CDH11, NPM1, EYA1, PHLDB2, EEF2, COL14A1, IGFBP2, SLF2, PRKG1, EEF1B2, DCN, EPB41L2, TANC1, HNRNPA1, ZEB2, MARCHF3, TSHZ3, PABPC1, LTBP4, STARD13, GXYLT2, PCDH7, EEF1A1, COL21A1, ARHGAP6, KLHL13, COL3A1, CDK14, NAP1L1, TPT1, SGCA, TCF4, SPATS2L, TMTC1
Column: 40478_2024_1857_MOESM1_ESM.xlsx-cluster8genes-cluster8genes

Genes (99): LHFPL6, FOXC1, ARHGAP29, COL5A2, NR3C1, APOE, SLC7A11, ANTXR2, ISLR, COL4A1, RBMS3, LAMC3, SLC6A13, PPIB, LAMA2, ADAM12, LRRC17, SAT1, FLRT2, OGN, PDGFRA, COL18A1, PTN, C7, S100A11, SVIL, BMP5, RBP1, ATP1A2, LGALS1, ALDH1A2, PTPN13, FN1, CLDN11, COL15A1, ARHGAP28, COLEC12, HSP90B1, COL5A1, SERPINH1, POSTN, TPM4, CXCL12, SLC1A3, HERPUD1, AKAP12, NKAIN2, NID1, MDK, ADD3, COL4A2, CPXM1, ZIC1, DDR2, NBL1, COL6A2, GPC6, VCAN, COL6A3, EDNRA, NR2F1, GMDS, NUPR1, WDR86, ITIH5, TIMP1, PRRX1, FAM114A1, ANXA1, TMEM132C, BICC1, LGALS3, OLFML3, ARL4A, COL1A1, CTSC, TPM1, TGFBR3, DCN, PCOLCE, PTGDS, STRA6, ITGA8, COL21A1, TBX18, FTH1, CYP1B1, COL1A2, PLTP, BGN, SPARC, COL3A1, KIAA1755, ANXA2, FAP, MSX1, LAMA4, NREP, FBLN1
Column: 40478_2024_1857_MOESM1_ESM.xlsx-cluster9genes-Column1

Genes (16): SHANK2, SYN3, HOMER1, TBP, SYP, DLGAP1, SLC17A7, BCL11B, GRIA3, SYN2, DCX, DLG4, SLC1A2, GRIA1, BSN, TUBB3
Column: 40478_2024_1857_MOESM4_ESM.xlsx-Primers-RT-qPCR_primers

Paper: PMC11409520
